Paper: PMC4230737
Source: Rummagene, which extracts columns of genes from supplementary tables. Genes are given as human symbols even where the study used another organism, and not in the table's order.

Column: 13619_2013_Article_19.nxml--Gene_name
Caption: and quantified the enrichment of aberrations at regions bound by reprogramming factors in ESCs [2**1**]  List of Genes with aberrant promoter DNA methylationL1TD1ZNF202VRTNZNF281PCBP1-AS1CELF2GCLCCCDC85AGPC6RNF175LAPTM4BDUSP5TDGF1ZFP36L1CDC16ADARRPS23ZBTB44KIF3CHORMAD2PSMA8PLEKHG6TNFSF8FLJ31485KCNH2TMEM132CWDR45LPABPC1L2A
Genes (26): ADAR CCDC85A CDC16 CELF2 CRIPTO DUSP5 GCLC GPC6 HORMAD2 KCNH2 KIF3C L1TD1 LAPTM4B PABPC1L2A PLEKHG6 PSMA8 RNF175 RPS23 TMEM132C TNFSF8 VRTN WDR45B ZBTB44 ZFP36L1 ZNF202 ZNF281

Column: 13619_2013_19_MOESM2_ESM.xls-Sheet1-UCSC_REFGENE_NAME
Caption: (Figure 3A). We identified 6,011 CpGs that were differentially methylated between T-iPSCs and Y-iPSCs (1,7**2**)  Additional file 2: DNA methylation data for CpGs differentially methylated between Y-iPS and T-iPS. (XLS 5 MB)
Genes (1448): AAK1 ABCA1 ABCA4 ABCA5 ABHD16A ABHD4 ABLIM3 ABRAXAS2 ACACB ACADS ACP4 ACP6 ACSS1 ACTA1 ACTC1 ACTN3 ACTR3 ADAMTS17 ADAMTS2 ADAMTS20 ADAP1 ADAR ADARB2 ADCY5 ADGRA1 ADGRD1 ADGRF4 ADGRL3 ADGRL4 ADHFE1 ADIG AEN AGA AGAP2 AHRR AK8 AKAP11 AKAP6 AKIRIN2 AKR1C8 ALCAM ALDH3B2 ALDH7A1 ALKBH8 ALLC ALPG ALPK2 ALPK3 AMOTL1 ANAPC2 ANKRD11 ANKRD30BL ANO3 ANO8 ANP32D AOAH AOPEP AP2A2 APBA1 APC2 APCDD1 APOBEC3C APOBEC3G AQP12B AR ARAP1 ARF5 ARHGAP12 ARHGAP15 ARHGAP18 ARHGAP31 ARHGDIA ARHGEF10 ARHGEF6 ARID5B ARL14EP ARMCX4 ARMS2 ARNT2 ARSG ART3 ART4 ASAP1 ASB1 ASCC1 ASIC2 ASXL2 ATCAY ATF1 ATF3 ATP10B ATP1A2 ATP4B ATP5ME ATP6V1B1 ATP8A2 ATXN7L1 AVL9 B2M B3GNT2 BAHCC1 BAIAP2L1 BAMBI BCAR3 BCAT1 BCLAF3 BCORL1 BLOC1S5 BMP6 BMPER BMPR1A BNIP3 BOK BPIFB3 BPNT2 BRINP2 BRSK2 BSN BST1 BTBD16 BTN3A2 BTNL3 BUB1 C12orf76 C14orf132 C15orf61 C1GALT1 C1orf105 C1orf159 C1orf216 C2orf69 C2orf81 C4orf50 C6orf163 CA4 CABP5 CACNA2D4 CACNB3 CACUL1 CADM4 CAMKMT CAMSAP2 CAMTA1 CAPN12 CAPN15 CAPZB CARD10 CARD11 CARD6 CARD8 CATIP CBLB CBLN2 CBX7 CCDC102A CCDC154 CCDC172 CCDC177 CCDC3 CCDC40 CCDC57 CCDC69 CCDC7 CCDC78 CCDC85A CCDC88C CCK CCL3 CCND1 CCND2 CCR6 CCSER2 CCT8 CD28 CD80 CD81 CDC42EP3 CDC73 CDH12 CDH4 CDH5 CDIN1 CDKAL1 CDRT15 CDT1 CECR2 CELA2A CELF6 CELSR1 CEMIP CENPW CEP15 CEP72 CERS3 CETP CFAP126 CFAP251 CFAP299 CFAP61 CFAP73 CFDP1 CGB8 CGNL1 CHAF1B CHCT1 CHD1L CHD7 CHD9 CHL1 CHRM1 CHRM3 CHRM4 CHRNA5 CHRNA6 CHST11 CHST2 CHST5 CHSY1 CIAO3 CIMAP1C CIMIP5 CKS2 CLASP2 CLDN9 CLEC16A CLIC3 CLIC6 CLINT1 CLMB CLMN CLMP CLN5 CLOCK CLRN3 CLSTN2 CLTRN CMC1 CMIP CMTM2 CNKSR3 CNOT11 CNOT2 CNP CNR2 CNTN4 CNTNAP2 CNTNAP3 CNTNAP5 COG3 COL18A1 COL22A1 COL23A1 COL4A1 COL4A2 COL5A1 COL7A1 COLGALT2 COMP COQ8A COX10 COX16 COX17 COX4I2 CPAMD8 CPD CPNE4 CPO CPQ CR1L CRABP1 CRADD CREB3L1 CREB5 CSMD1 CSRNP1 CST8 CST9L CTAGE1 CTU1 CUL1 CUX2 CXXC5 CYB5B CYFIP1 CYGB CYP11B2 CYP2A13 CYP2U1 CYP4V2 CYP7B1 CYRIA CYTL1 DAB2IP DARS1 DBH DCAF12L1 DCAF12L2 DCBLD2 DCDC2 DCDC2B DCHS2 DCLK1 DCP1A DDAH2 DEAF1 DECR2 DEFB123 DEFB124 DEFB136 DENND2D DENND3 DGKI DGKQ DHFR DHX15 DHX37 DIAPH3 DIP2B DIP2C DIPK1B DIRAS3 DLG2 DLGAP2 DMXL1 DNAAF11 DNAAF8 DNAH1 DNAH10 DNAH11 DNAH17 DNAH2 DNAH6 DNAH7 DNAJB6 DNAJC17 DND1 DNPEP DNTTIP2 DOC2A DOC2B DOCK5 DOK5 DOT1L DPM2 DPP4 DPP6 DPPA2 DPYSL2 DPYSL5 DRC11 DSCAM DSEL DSG2 DTHD1 DTWD2 DTX1 DUSP16 DUSP5 DYM DYNC2I1 E2F1 EBF2 EBF3 ECE1 ECHDC3 EDAR EDIL3 EDNRB EEFSEC EEIG2 EFHD2 EFNA2 EFNA5 EGF EHBP1L1 EHD2 EID2 EIF1B EIF2S3 EIF3A EIF3H EIPR1 ELMO1 ELOA ELSPBP1 EMC4 ENDOD1 ENPEP ENPP6 ENPP7 ENTREP2 EOMES EPAS1 EPC1 EPHA4 EPHA8 EPHB4 EPHX4 ERC2 ERCC4 ERCC6 ERI3 ERICH1 ERP44 ESPNL ESYT2 ESYT3 EXD3 EXOC3L2 EXOC4 F11R FAF1 FAM120B FAM135B FAM163B FAM167A FAM187B FAM20B FAM20C FAM227B FAM234B FAM8A1 FANCE FARP1 FARS2 FAT3 FBRSL1 FBXL4 FBXO2 FBXO27 FCGBP FCRLA FDFT1 FHAD1 FHOD3 FLOT1 FLRT2 FLVCR2 FMN1 FMN2 FMNL2 FN3K FN3KRP FNIP2 FOLR3 FOXH1 FOXJ3 FOXK1 FRA10AC1 FRK FRMD4A FRMD5 FRY FRZB FSTL1 FUT9 FYCO1 FZD10 GABARAPL1 GABBR2 GABRG1 GABRP GALNS GALNT10 GALNT18 GALNT3 GALNT9 GALR1 GATA4 GATA5 GATA6 GATAD2B GATM GBF1 GBP4 GBP6 GCC1 GCFC2 GCHFR GCLC GDF3 GDF6 GFOD1 GFPT1 GFPT2 GGCT GIMAP1 GIMAP8 GINS4 GIPC2 GLB1L GLIPR1L2 GLIS1 GLT1D1 GMDS GMPR GNA12 GNA13 GNAO1 GNB1 GNG12 GOLGA4 GOLGA6L6 GPC4 GPC6 GPIHBP1 GPM6B GPR132 GPR143 GPR158 GPR173 GPR19 GPR25 GPR35 GPR39 GPR83 GRAMD1B GRAMD4 GRB10 GRB14 GRID1 GRID2 GRK5 GSAP GSTO2 GSTT1 GSTT4 GTF3A GUCY2C GXYLT2 GYPA GZMK H3-4 H4C16 HABP4 HBE1 HCN2 HCRTR2 HDAC4 HDLBP HDX HEATR4 HECA HECW2 HEG1 HEPHL1 HHLA1 HIBADH HID1 HIVEP2 HK2 HLA-A HLA-B HLA-C HLA-DMB HLA-DPA1 HLA-DPB1 HLA-DQA1 HLA-DQB1 HLA-DRB1 HLA-DRB5 HMGN1 HNF1A HOOK1 HORMAD2 HOXA5 HOXA7 HPR HPS6 HS6ST1 HSD17B2 HSPA12A HSPA12B HSPA1B HSPA4 HSPG2 HTR1A HTRA4 HTT HUS1 HYCC1 HYDIN HYI ICA1L ICE1 IDO1 IFITM1 IFNL2 IFRD1 IGF1R IGF2BP3 IGF2R IGFBP5 IGFBPL1 IGSF8 IKZF5 IL17RD IL1RAPL2 IL20RA IL33R IL6 IMPACT IMPG1 INPP5A IQGAP2 IQSEC1 IRS1 IRS2 IRX1 ITGA11 ITGA9 ITGAE ITGB2 ITGB6 ITIH3 ITPKA IZUMO1 IZUMO2 JAKMIP3 JAM3 JARID2 JPH3 KATNIP KCNC3 KCNE3 KCNH5 KCNJ5 KCNJ6 KCNK15 KCNS3 KCTD16 KCTD17 KCTD5 KDF1 KDM4A KDM6B KHDC1 KIAA0513 KIAA0753 KIAA1210 KIAA1217 KIAA1671 KIDINS220 KIF11 KIF26B KIF3C KIF5C KIFAP3 KISS1 KLC3 KLF4 KLF7 KLHDC1 KLHDC7B KLHL25 KLHL29 KLHL35 KLHL36 KLHL6 KLK4 KLKB1 KNDC1 KPNA7 KRT1 KRT19 KRT74 KRT77 KRT82 KRTAP27-1 KRTAP3-3 KXD1 L3HYPDH L3MBTL4 LACTB2 LAMC1 LAMP3 LAPTM4B LARP1 LATS1 LCE1C LCE1D LCE3A LCP1 LGALS1 LGR4 LGTN LHFPL2 LHX2 LHX5 LHX8 LIF LMF1 LMNB1 LMX1B LNX1 LOC391322 LOC728743 LPIN1 LRIT1 LRIT2 LRIT3 LRP1B LRP5 LRPAP1 LRRC1 LRRC14B LRRC2 LRRC34 LRRC4B LRRC59 LRRC8E LRRTM4 LRWD1 LTBP2 LTBR LUM LYPD6B MAB21L4 MACC1 MACO1 MAGI2 MAML3 MAMSTR MAN1A1 MANBA MAP1B MAP2 MAP3K14 MAP3K6 MAP3K8 MAP4K3 MAP9 MB21D2 MBOAT2 MBOAT4 MC2R MCC MCCC1 MDGA2 MED21 MED27 MEIS1 MEPE MESP2 METTL16 METTL24 METTL27 MFHAS1 MGAT3 MGMT MICA MICAL2 MICB MIER2 MINDY4 MIS18BP1 MKLN1 MKRN2 MMAA MMADHC MMP24 MNS1 MOGAT3 MORN1 MPZL3 MRGPRX2 MRGPRX4 MRPL1 MRPL15 MRPL19 MRPL48 MRPS23 MRPS35 MRTFA MRTFB MSH3 MT4 MTERF1 MTHFR MTUS2 MUC21 MUCL1 MUCL3 MUSTN1 MYADML2 MYC MYF5 MYH15 MYO18B MYO1F MYO6 MYOM2 MYORG MYT1 MYT1L NAA30 NAALAD2 NADK NALF1 NANOG NAPRT NAPSA NARS1 NAT8 NAV1 NAV2 NCCRP1 NCK1 NCMAP NDFIP1 NDST4 NDUFA5 NDUFAF1 NDUFAF6 NECAB2 NEGR1 NEK9 NEMP2 NEURL3 NGFR NIBAN1 NID1 NINJ2 NIPAL4 NKAIN4 NLRP6 NMI NMS NMT1 NOD1 NOL10 NOS3 NOTCH1 NOTCH4 NOVA2 NOX4 NPHP4 NPTX2 NR1H4 NRBP2 NRG1 NSMCE1 NSUN3 NTM NUAK1 NUB1 NUDT15 NUP50 NUTM2D NXN NXPE1 OAT OBI1 OBP2A ODAM OMA1 OPCML OPLAH OR10R2 OR12D2 OR13A1 OR14C36 OR2H1 OR2L13 OR2M5 OR2W3 OR4C45 OR4D1 OR4N4 OR5A1 OR8A1 OR8K1 ORC2 OSBP2 OSBPL10 OVGP1 OXR1 PADI2 PAFAH1B2 PAK2 PARD3 PARP11 PARP15 PARVA PASK PCDH12 PCGF3 PCNX1 PCP4L1 PDE1B PDK1 PDSS2 PDXK PDZK1IP1 PDZRN3 PDZRN4 PEBP4 PELI2 PEX39 PF4 PFDN4 PFKFB3 PFKP PGAM1 PGAM2 PGAP6 PGGHG PGLYRP1 PGS1 PHETA2 PI15 PI16 PIAS4 PIK3C2B PINX1 PIP4K2A PITPNA PKD1L1 PKD2L2 PKP3 PLA1A PLAC9 PLBD1 PLCB2 PLCH1 PLEKHA7 PLEKHG4B PLEKHH1 PLEKHS1 PLK5 PLPP4 PLSCR1 PLSCR2 PLXDC2 PLXNA4 PLXNC1 PM20D1 PNMA2 PNRC1 POGLUT3 POLE2 POLRMT PON1 PON3 POU2AF1 POU2AF2 POU3F4 POU5F1B PPFIA1 PPM1A PPM1H PPP1R16B PPP1R3B PPP2R2C PRAM1 PRAMEF20 PRAMEF5 PRB3 PRDM11 PRDX6 PREX1 PRICKLE1 PRICKLE2 PRIM2 PRKAR2A PRKCA PRKCE PRKD1 PROC PRPF3 PRPH2 PRPSAP1 PRRC1 PRRC2A PRRT1 PRRT4 PRSS36 PRSS41 PRXL2B PSD3 PSKH1 PSMD11 PSORS1C1 PSTPIP1 PSTPIP2 PTDSS2 PTH1R PTPRA PTPRG PXDN PXT1 PYROXD1 QSOX2 QTGAL RAB11B RAB17 RAB21 RAB32 RAB37 RAB40AL RAB40B RAB4B RAB5A RAD51B RADIL RAI1 RAMP1 RANBP17 RASA3 RASAL1 RASGEF1A RASGEF1B RASGEF1C RASGRP3 RASIP1 RB1 RBM47 RBMS2 RCAN2 RCBTB2 RCN3 RCSD1 RDH12 REC114 RESP18 RETREG1 RFLNA RFLNB RFX4 RFX8 RGS1 RGS14 RGS22 RGS5 RGS6 RGS7 RHEB RHOF RHPN1 RHPN2 RIGI RIN3 RMDN1 RNF111 RNF122 RNF169 RNF175 ROBO3 ROCK2 ROR2 RPH3AL RPL22 RPL37 RPS18 RPS23 RPS6 RRP1B RSAD2 RTL4 RTN4RL2 RUFY3 RUNX3 RXRA RYR3 S100A14 S100A9 SACK1H SAFB2 SAG SALL3 SALL4 SAMD14 SBSPON SCARB2 SCD SCIN SCML2 SCML4 SCN9A SDC2 SDK1 SDK2 SEC14L5 SEC22B SEC62 SEMA3A SEMA5B SEMA6A SEMA6B SESN2 SETBP1 SETD4 SETD7 SF3B5 SFRP1 SFTA2 SFXN1 SGIP1 SGPP2 SH2D4B SH3BP4 SH3PXD2A SH3PXD2B SH3RF3 SHANK1 SHANK2 SHBG SHISA5 SIDT1 SIK1 SIN3B SIPA1L1 SKAP2 SKI SLC11A2 SLC12A7 SLC15A4 SLC16A1 SLC16A12 SLC17A4 SLC17A9 SLC1A6 SLC1A7 SLC22A16 SLC25A15 SLC25A33 SLC25A43 SLC34A1 SLC35A5 SLC38A11 SLC43A2 SLC45A1 SLC5A1 SLC6A3 SLC6A5 SLC7A11 SLC7A2 SLC7A5 SLC9A2 SLC9A9 SLC9C1 SLCO4C1 SLFN5 SLIRP SLIT1 SLIT3 SLITRK2 SLITRK4 SLN SMAD3 SMC1B SMG9 SMIM21 SMPDL3A SMYD1 SND1 SNORC SNPH SNRNP200 SNRPD1 SNTA1 SNTB1 SNTG2 SNX19 SNX32 SOD3 SORBS2 SORCS2 SORD SOST SOWAHB SOX11 SPAG17 SPATA19 SPATA3 SPATS1 SPDEF SPDYC SPIDR SPIN1 SPOCD1 SPON1 SPOPL SPRED2 SPRY2 SPSB4 SPTBN1 SPTY2D1 SRBD1 SRCIN1 SRD5A3 SRPRB SRRM3 SRRM4 ST14 ST18 ST3GAL2 ST8SIA3 STAC2 STING1 STK10 STK25 STK3 STK32B STK32C STK39 STK4 STT3A SUB1 SUCLA2 SUCLG2 SUGCT SUN5 SV2C SYCP1 SYNE4 SYT6 SYT7 SYT8 SYTL3 TAF3 TAFA5 TAL1 TALDO1 TAS2R60 TBC1D16 TBC1D22A TBC1D23 TBC1D26 TBC1D32 TBC1D5 TBC1D8 TBCD TBPL2 TBX4 TBXT TCEANC2 TCF25 TCP10L TDRD1 TEAD1 TEC TEKT5 TENM4 TET1 TFPT TGDS TGFBR3 TGIF1 TGOLN2 THBS2 THBS4 THEM5 THG1L THSD4 TIMCC TIMMDC1 TIMP2 TIPE1 TK1 TK2 TLE4 TLR6 TMC1 TMC3 TMCO6 TMEM114 TMEM132B TMEM132C TMEM132D TMEM161A TMEM165 TMEM17 TMEM181 TMEM185A TMEM190 TMEM200C TMEM209 TMEM216 TMEM232 TMEM273 TMEM278 TMEM39B TMEM87B TMEM9 TMTC1 TNFAIP1 TNFRSF17 TNFRSF1A TNFSF8 TNK1 TNKS2 TNNC2 TNR TNS3 TNS4 TNXB TOLLIP TOMM34 TOMM40L TONSL TOP1MT TPGS1 TPPP TRAF1 TRAM2 TRANK1 TRAPPC12 TRIM27 TRIM31 TRIM35 TRIM62 TRIO TRIP10 TRIP13 TRMT44 TRPA1 TRPC1 TRPC5 TRPM1 TRPM4 TRPS1 TSBP1 TSC22D3 TSHZ2 TSNARE1 TSPAN10 TSPAN12 TSPAN18 TSPAN5 TTC39A TTC7B TTC9 TTLL13 TTLL3 TTLL4 TTLL5 TUB TUBA1A TXNRD2 TYRO3 UBAP2 UBAP2L UBE3A UBE4A UBLCP1 UBR1 UBR3 UCK2 UCKL1 UNC13D UNC5B UNC79 UNK UNKL UPF1 USP24 USP25 USP42 USP45 USP53 USP7 UVSSA VAC14 VAMP8 VAV3 VCX VGLL4 VILL VIT VMA21 VMP1 VPS18 VPS52 VRTN VSTM2B VSTM5 VSX2 VTI1A VWA5B2 VWA7 VWDE WASHC4 WDFY2 WDFY4 WDR27 WDR36 WDR45B WDR48 WNK4 WNT10A WNT11 WNT16 WRAP73 WSCD1 WTIP WWOX WWTR1 XKR6 XRCC5 XRN2 XXYLT1 XYLT1 YBEY YJEFN3 YPEL1 ZBED4 ZBTB38 ZBTB44 ZBTB7C ZBTB9 ZC3H11A ZC3H12D ZC3H3 ZCCHC24 ZFAND2A ZFAT ZFP36L1 ZFP57 ZFPM2 ZFYVE28 ZHX2 ZMAT2 ZNF132 ZNF157 ZNF202 ZNF232 ZNF281 ZNF282 ZNF366 ZNF385D ZNF407 ZNF431 ZNF518B ZNF575 ZNF592 ZNF608 ZNF665 ZNF670 ZNF710 ZNF783 ZNF831 ZNF862 ZNF91 ZNF93 ZSCAN1 ZSCAN12 ZZEF1
